Paper: PMC12410764
Source: Rummagene, which extracts columns of genes from supplementary tables. Genes are given as human symbols even where the study used another organism, and not in the table's order.

Column: pone.0331046.s001.docx-0-Genetic_Marker
Genes (5): NANOG PAX6 SNAI2 SOX1 SOX10
